Paper: PMC5821705
Source: Rummagene, which extracts columns of genes from supplementary tables. Genes are given as human symbols even where the study used another organism, and not in the table's order.

Column: 41467_2018_3190_MOESM9_ESM.xlsx-Design_Data-Supplementary_Data_1_Nanostring_CodeSet_details_for_gene_expression_profiling_of_the_generated_iPSCs
Caption: Total RNA from the equivalent of **1**  Supplementary Data 1
Genes (13): ACTB COL6A2 DNMT3B FGF7 G6PD GAPDH LIN28A PRDM14 SALL4 SDHA SOX2 TERT TUBB

Column: 41467_2018_3190_MOESM9_ESM.xlsx-Design_Data-Unnamed_8
Caption: Total RNA from the equivalent of **1**  Supplementary Data 1
Genes (14): ACTB COL6A2 DNMT3B FGF7 G6PD GAPDH LIN28A POU5F1 PRDM14 SALL4 SDHA SOX2 TERT TUBB

Column: 41467_2018_3190_MOESM10_ESM.xlsx-Design_Data-Supplementary_Data_2_Nanostring_CodeSet_details_for_the_time_course_gene_expression_experiment
Caption: of hTERT, selected pluripotency-associated and fibroblast-associated genes described in Supplementary Fig. 10. Supplementary Data **2**  Supplementary Data 2
Genes (32): ALAS1 ASF1A CDC20 CDK4 DNMT3A DNMT3B DNMT3L DPPA2 DPPA4 E2F1 E2F2 GDF3 GUSB IFIT1 IFNA1 IFNB1 LEFTY1 LEFTY2 LIN28A NANOG NR5A2 NR6A1 OAS1 PGK1 PRDM14 RPL19 RPLP0 SALL4 SOX2 TET1 TRIM71 UTF1

Column: 41467_2018_3190_MOESM10_ESM.xlsx-Design_Data-Unnamed_8
Caption: of hTERT, selected pluripotency-associated and fibroblast-associated genes described in Supplementary Fig. 10. Supplementary Data **2**  Supplementary Data 2
Genes (38): ALAS1 ASF1A CCNA2 CCNE1 CDC20 CDK4 CDKN1A CDKN1C DNMT3A DNMT3B DNMT3L DPPA2 DPPA4 E2F1 E2F2 GDF3 GUSB IFIT1 IFNA1 IFNB1 LEFTY1 LEFTY2 LIN28A NANOG NR5A2 NR6A1 OAS1 PGK1 POU5F1 PRDM14 RIGI RPL19 RPLP0 SALL4 SOX2 TET1 TRIM71 UTF1
